Paper: PMC12697121
Gene lists read by software from the paper's tables and supplementary files (Rummagene). Names were converted to human gene symbols, whatever the organism studied; row order is not kept.

Column: mra.00744-25.nxml-TABLE_1-Unnamed_6
Genes (5): C2 C5 C3 SH2D3A C4A
